Paper: PMC12259329
Gene lists read by software from the paper's tables and supplementary files (Rummagene). Names were converted to human gene symbols, whatever the organism studied; row order is not kept.

Column: 8828435.f2.docx-0-Gene
Genes (6): FBXL5 GAPDH PON1 SLC2A1 TBC1D30 TFF2
